Source: Rummagene, which extracts columns of genes from supplementary tables. Genes are given as human symbols even where the study used another organism, and not in the table's order.

Genes (6): GLI1 ROCK1 PHACTR1 SQLE YAP1 WWP1
Column: ijms-25-07448.nxml-Table_1-Validated_Target

Genes (5): PCK1 BDNF MAPK1 KCNE2 CDK16
Column: ijms-25-07448.nxml-Table_5-Validated_Target

Paper: PMC11242779
